Paper: PMC4424892 (part 4 of 6)
Gene lists read by software from the paper's tables and supplementary files (Rummagene). Names were converted to human gene symbols, whatever the organism studied; row order is not kept.

Column: 12864_2015_1541_MOESM3_ESM.xlsx-S2_-_G-Additional_Table_S2_-_G_Mutually_Exclusive_Exons_Nt-ERβ
Genes (339): KRT4 DMC1 ADCY6 NGLY1 TRAIP PLEKHA6 DENND1A MAPK14 YAF2 MCRIP2 ZNF185 TRMT2B ZFYVE26 ACSF3 RBFA CARD8 IMMP1L TCP11L1 PCNX3 AASDH RFFL ZNF346 CCDC138 CAP2 EPB41 KIAA0825 TMBIM6 USP43 MTF2 ABCC3 TRAF5 CCDC180 CCDC142 ZCWPW1 PACRGL MAPDA ZMAT1 ATXN3 MDM2 PARP12 TBC1D12 TMEM116 SANBR ATP7A ATG10 UPK3A STPG1 AFMID METTL15 SLC9A8 TRIQK USP42 GIN1 DAGLB ACSL1 MACF1 GPR155 CDC42BPG TESK2 CCN5 LPCAT3 PRUNE1 LDLRAD4 INTS6 APBB3 TTI2 NAA16 MARCHF7 HACL1 MARK3 USP35 FGGY S100A13 TSNARE1 GPATCH2 RAPH1 VIPR1 POLM NPRL3 ADARB1 CHN1 DAB2 RHOT1 PHF14 HECTD2 KCTD10 GBF1 GAK ZFYVE27 ATP7B DNM1L RPS6KC1 HNRNPC RUFY2 ATXN2L UBR7 NFIB CARMIL1 DGKZ SETX UBAC2 AMDHD2 VEZT GFPT2 CLEC4A SEC16A ACOX3 ACTR6 FANCM KANSL3 PIGO DCUN1D4 TMEM143 CRPPA TVP23C-CDRT4 HDX DHDDS LRRC20 NVL SLC17A5 COP1 ARID4A GCOM1 TTC13 BCL2L11 FOCAD HSDL2 DNAH14 CDC25C ZGRF1 ZNG1E PCMT1 UBXN11 CBY1 CLN3 PIP5K1A CEP290 POC5 MROH7 TTLL3 ANKRD11 ZNF274 TDRD5 PTCD2 TPK1 TFDP1 EMID1 PTAR1 RAD54L PLCB4 CLHC1 PIF1 RNF144B BCAS1 ARHGEF3 APBB2 SPOP ANKRD39 NAA25 ENTPD6 CCSER1 P2RX2 BAZ2B ATE1 CDK7 FXYD3 IFI27L1 TNFRSF25 CACNB3 TRAPPC8 PTPN3 AHI1 AP1B1 MPP3 PIAS2 NAT1 TMEM175 CCDC150 NUP88 SPATS2L SLC3A2 DPY19L1 DNAJC21 PDE8A POLK ST7L WDR19 KIFC3 ZNF691 CTPS2 SLC37A3 PRDM5 FBXL13 PIGK CHID1 SREK1 GATB AMMECR1L KIF27 TMEM131L DHRS4L2 U2AF1L4 CCDC91 CARF SLC30A6 SLC25A36 WASF1 MOK TIA1 IRF5 RASGRP1 NAA35 MTMR2 NISCH USP13 PLEKHH2 SCYL3 MINDY3 RMDN1 ALKBH6 C9orf85 PNKP PACC1 RFC5 MPHOSPH9 DENND1B HDHD2 ATP9B ARIH2 METTL8 AKNA NDUFAF2 UPF3B MELK MIB2 CNOT2 MYB SPMAP2 CFAP20DC SERGEF MUC1 DENND4C DPP8 FAM149A CYRIB TBCEL HSF4 SKP2 ABCA7 ADAM15 LETMD1 GSN CEP192 TAFAZZIN FAM184A DICER1 ZNF483 SCMH1 MAPKAPK5 EML2 MON1A ULK4 MRNIP ANXA2 TARDBP RAB3GAP2 TBC1D15 DAG1 LARS2 CRELD2 CASP8 IKBKB PHYKPL ZNF485 ADAM32 TANGO2 IGSF9 TXNRD1 RFWD3 POLE2 COPZ2 POGZ EFCAB13 GIT2 THRB ERAL1 NDUFS4 FAM228B HAUS2 PLEKHA5 CEP63 WASF3 DYNC2H1 NDC1 SFI1 KANSL1L PHF20 SPATA6 HMCN1 HEATR5A MYO5B FAM135A HDAC8 DGCR2 CCDC134 ANKS3 P4HA2 DHDH CCNL2 ACCS KIF9 ACLY ITGB8 SRCAP SUZ12 RAD51D CTU2 PARPBP RMND5B PARG NFATC3 FANK1 CNPY4 DLST PGAP3 GASK1B LAMA5 ATM ELMOD3 CIZ1 VEPH1 FYN JADE2 ZNF10 ANKAR MEF2D PPP1R12B SGSH CCDC122

Column: 12864_2015_1541_MOESM3_ESM.xlsx-S2_-_G-Unnamed_1
Genes (344): ATE1 DHRS4L2 TMEM116 MPHOSPH9 CCDC122 FXYD3 USP42 HDAC8 MAPKAPK5 RUFY2 TRAPPC8 POGZ SFI1 MCRIP2 RAD54L PARP12 ACSF3 DGCR2 CACNB3 AMDHD2 ADAM15 SPOP IFI27L1 PRDM5 MDM2 LPCAT3 BAZ2B ATP7A TBCEL NISCH KIF9 EPB41 TNFRSF25 VIPR1 CCNL2 TMEM175 HDX STPG1 ANKRD39 LETMD1 USP13 GATB SLC25A36 ZNF274 TMEM143 ST7L NUP88 CEP192 P2RX2 CHN1 PRUNE1 CCDC180 THRB MAPDA NFATC3 SKP2 CTPS2 ABCC3 RAD51D TTI2 PIP5K1A ZNF10 NPRL3 WDR19 GIT2 TRAF5 PACC1 S100A13 ATP7B EMID1 ARID4A IKBKB CAP2 FGGY PLEKHH2 ACOX3 ARHGEF3 PLCB4 DENND4C LAMA5 ZNF691 NDC1 SANBR UBR7 APBB2 RBFA NAA35 NDUFAF2 RASGRP1 UPK3A VEPH1 ATXN2L CCDC134 CBY1 TRAIP GFPT2 HEATR5A PHYKPL POLE2 HECTD2 NAT1 PIF1 CNPY4 CHID1 RFC5 ANKRD11 LDLRAD4 PHF14 MELK MRNIP ENTPD6 KANSL1L CCSER1 ZNF483 DMC1 NVL ATXN3 FBXL13 TSNARE1 IMMP1L SLC3A2 UBXN11 SPATS2L SLC17A5 TADA2A CCDC138 CDC25C MARCHF7 ALKBH6 LRRC20 DENND1B DCUN1D4 DENND1A HSDL2 USP35 CDK7 DICER1 DNM1L ATG10 GASK1B PTPN3 TBC1D12 KIAA0825 SLC9A8 KIFC3 MIB2 DPY19L1 RAPH1 ABCA7 PIAS2 TARDBP MOK DYNC2H1 C9orf85 FAM149A MON1A CLHC1 MTF2 RPS6KC1 CRELD2 CTU2 MROH7 FANK1 CEP290 SERGEF TMBIM6 ZNF185 CASP8 APBB3 RNF115 PNKP ACSL1 PHF20 NAA16 ANKAR NGLY1 ADAM32 RMDN1 HMCN1 DHDDS CCDC91 TTLL3 CFAP20DC HDHD2 U2AF1L4 ZGRF1 EFCAB13 KCTD10 CARMIL1 MTMR2 FOCAD DAG1 NFIB TPTE RFWD3 USP43 ZNF485 HAUS2 IGSF9 DLST AKNA TBC1D15 ERAL1 GBF1 ATP9B SPMAP2 SRCAP WASF1 METTL15 GPR155 FYN PCMT1 ATM MYO5B TFDP1 P4HA2 PARPBP RFFL FAM135A SLC37A3 ITGB8 ZNG1E HSF4 CYRIB ADCY6 RNF144B ANXA2 HNRNPC METTL8 MPP3 ACCS RAB3GAP2 TPK1 CNOT2 CCN5 MUC1 POLM COP1 PIGO TRIQK TDRD5 DHDH MYB ZMAT1 AHI1 CARF AMMECR1L INTS6 LARS2 UBAC2 ANKS3 MINDY3 TIA1 COPZ2 BCL2L11 TXNRD1 DPP8 SEC16A TMEM131L ELMOD3 POLK TESK2 PARG GIN1 PTCD2 RHOT1 PACRGL YAF2 CIZ1 NAA25 SREK1 TRMT2B PIGK CLEC4A CCDC142 ACTR6 SPATA6 FAM184A TTC13 CCDC150 VEZT KRT4 JADE2 CARD8 NDUFS4 ZNF670 ULK4 SUZ12 TVP23C-CDRT4 HACL1 SCMH1 SCYL3 TCP11L1 PLEKHA5 RMND5B DAB2 DAGLB POC5 ZFYVE26 TANGO2 ZNF346 DNAJC21 UPF3B SETX ARIH2 ADARB1 MAPK14 SRGAP2 MARK3 IRF5 WASF3 KANSL3 ACLY PCNX3 GAK PDE8A AASDH DGKZ SLC30A6 MACF1 PTAR1 MEF2D CLN3 CRPPA KIF27 CEP63 ZFYVE27 FANCM PGAP3 BCAS1 ZCWPW1 AFMID EML2 DNAH14 PPP1R12B PLEKHA6 SGSH AP1B1 GSN GCOM1 NBPF14 STRADA GPATCH2 CDC42BPG

Column: 12864_2015_1541_MOESM3_ESM.xlsx-S2_-_H-Additional_Table_S2_-_H_Retained_Intron_Nt-ERβ
Genes (226): EFHC1 ZKSCAN3 JMJD7-PLA2G4B CC2D1B TLN2 FNBP1L CCDC136 IL17RC CCDC125 BAZ2A CUTA SRSF5 IQCK KLHL21 PPM1F CLK4 CNBP ING4 MMP11 HMG20B ATAT1 PSRC1 SMPD4 RPL12 CCDC24 USP36 ADAM8 DXO RNF123 GLYR1 NME4 FDXR EWSR1 SLX4 MCOLN1 ABCC10 IRF9 MRPS34 MTMR11 IGSF9 ATXN7L2 VEPH1 CFAP410 TRA2A PDZD11 CAPRIN2 TMEM184A DDX41 RACK1 NKTR CPNE1 NELFE DECR2 THADA TUBGCP6 CHKB CCDC157 PPM1M FBRSL1 ANO9 MIB2 AMDHD2 ADARB1 SCARB1 STAT2 MPV17L2 RREB1 WDR73 OGG1 MAN2A2 CCDC14 DPP7 ABL2 PHF1 GAA DDIT3 DDX11 PAXX PLXNB1 ARHGAP27 LRCH4 DRC12 ACAD11 CCDC180 OVGP1 SIDT2 UAP1L1 ROGDI NME3 RIPOR1 RPP21 REPS1 CANT1 PHF6 KLF8 ABTB1 RELL2 ALS2CL VPS28 ZFYVE19 C2CD2L NOL3 DET1 CALCOCO1 TRMT2B SYNE1 SFI1 MICALL2 USP20 CLN3 SYVN1 AP1G1 MRNIP RBM25 ISCU TAF1D RPS7 FAHD2B ZFP69B HNRNPH3 ZNF598 LLGL1 WDR81 RNF213 ABHD11 ATP13A1 ELMOD3 RHOT2 IFT172 PNISR TCOF1 NOC3L BCKDK ZNF692 IPO4 TTLL3 GTF2H2 SPAG4 MED23 LPCAT4 MARF1 YBX3 REC8 PEX1 NXF1 AFTPH CENPT TRMT13 HEXD SGK1 APEX1 KLHDC4 NPR2 ULK3 ARL6IP4 AKNA STEAP3 GUK1 CAD PKD1 P3H1 MAN2C1 NPHP4 RBM3 ZNF446 NUDT22 WDR19 GALT TAFAZZIN RUFY1 ZFP30 NECAB3 NPHP1 ZNF789 RBM6 NUDT8 ZNF10 SLC29A1 TKT AKR1C2 ECHDC2 NCKIPSD PPOX HDAC6 SETMAR TXNRD2 GTPBP2 PGGHG GRB7 CARD19 CUL1 BDH2 PAN2 CLK1 IFT80 SMTN CDK10 ST3GAL1 PFDN5 FCSK RHPN1 HLA-DMA CCDC74A ATG16L1 SDK1 CELSR2 AP1G2 ADD1 HDAC10 BCL2L11 RAB26 SYTL1 ABCG1 TMEM218 MAMDC4 ALKBH2 RUSC1 SMARCD3 IFT88 DNAJC4 ACAA1 RELB ALG10 EME2 WDR24 IFT140

Column: 12864_2015_1541_MOESM3_ESM.xlsx-S2_-_H-Unnamed_1
Genes (225): ZKSCAN3 PPM1M HLA-DMA AP1G2 NPHP1 RPP21 PEX1 EWSR1 CELSR2 FBRSL1 RBM6 ADAM8 NPHP4 MTMR11 IFT80 TCOF1 SETMAR PKD1 RBM3 RHPN1 CFAP410 ACAA1 GUK1 MAMDC4 ABCG1 PAXX WDR81 AP1G1 RIPOR1 RNF123 CARD19 TTLL3 CUL1 BDH2 WDR24 RELB STEAP3 HDAC6 PGGHG MPV17L2 CCDC180 ATAT1 NKTR USP20 ZFP69B PDZD11 WDR19 P3H1 WDR73 RREB1 REPS1 RUFY1 FAHD2B AMDHD2 AKNA DRC12 CC2D1B GLYR1 CPNE1 ABCC10 ZNF598 CCDC24 KLHDC4 RACK1 TRA2A MIB2 RELL2 RPS7 CUTA NOL3 ADD1 TLN2 NXF1 ECHDC2 CCDC74A IFT88 CCDC125 UAP1L1 EME2 SLC29A1 BAZ2A NME3 ARHGAP27 BCL2L11 SYTL1 GALT NELFE TUBGCP6 ALKBH2 NPR2 IRF9 CNBP ARL6IP4 CCDC14 AFTPH HEXD SIDT2 MED23 SLX4 SYNE1 KLHL21 RUSC1 CDK10 FNBP1L SCARB1 KLF8 PAN2 ABL2 OGG1 RNF213 MAN2A2 SGK1 HNRNPH3 DDIT3 LLGL1 NECAB3 SMTN DPP7 GTF2H2 REC8 ANO9 ZNF446 DECR2 ALS2CL PLXNB1 IL17RC AKR1C2 MARF1 RHOT2 LPCAT4 GTPBP2 CENPT USP36 MRPS34 CCDC136 CAD ATP13A1 CALCOCO1 NUDT8 CAPRIN2 GAA PFDN5 TRMT2B ZNF10 ST3GAL1 MAN2C1 ING4 THADA PPM1F ZNF789 ELMOD3 SRSF5 ACAD11 TRMT13 DDX11 FCSK TXNRD2 IGSF9 NCKIPSD ADARB1 ZNF692 SMPD4 IQCK SDK1 CLK4 ZFYVE19 NME4 JMJD7-PLA2G4B TMEM218 IPO4 SFI1 ATXN7L2 MRNIP MCOLN1 PSRC1 ULK3 MICALL2 APEX1 CCDC157 PNISR SMARCD3 OVGP1 TKT RPL12 FDXR CANT1 EFHC1 IFT172 LRCH4 VEPH1 ROGDI SYVN1 NOC3L IFT140 PHF6 ABTB1 TAF1D ALG10 CLN3 PHF1 CHKB HMG20B GRB7 VPS28 ABHD11 SPAG4 TMEM184A HDAC10 ISCU DXO NUDT22 PPOX C2CD2L BCKDK STAT2 DET1 CLK1 MMP11 ATG16L1 RBM25 RAB26 DNAJC4 YBX3 DDX41 ZFP30

Column: 12864_2015_1541_MOESM3_ESM.xlsx-S2_-_I-Additional_Table_S2_-_I_Alternative_3_splice_site_Nt-ERβ; 12864_2015_1541_MOESM3_ESM.xlsx-S2_-_I-Unnamed_1
Genes (199): PLEKHH3 STARD3 ASB8 ZNF169 ZNF711 NDUFV1 ICE2 PLEKHG2 RALGDS PPP1R3F CCNJ CCDC83 RICTOR URM1 SEMA3B TAF1D EPHA1 FAM149A RBM33 PROCA1 SBNO1 DDIT3 METTL15 DDX31 DMXL2 TRMT44 SPOPL XRCC3 CASP8 TNFRSF25 ALS2CL PUM1 CYP2R1 ARHGEF10 SUPT20H TENT4B MEIS2 PRUNE1 DRC12 CIART TTLL3 NOP2 CENPT SLC15A4 MARCHF10 TIMM17B CALCOCO1 GATD1 ZW10 RSRP1 DESI2 MORF4L2 ACOT8 NABP1 CARS2 MRPL55 SYTL2 LIMA1 RPL13 CHFR KNTC1 DRC4 SEC62 ANKRD13D DCAF11 TMEM184A DEF8 AIRIM ACHE LRRC75B ABCA2 NCOR1 CKMT1B MTERF4 SLC25A36 CLINT1 ORC3 EHMT1 ELOVL1 DCUN1D2 MARF1 MYB CARD8 ZCWPW1 MKNK2 C2CD2L MECOM TRIQK PPP1R12A CPLANE1 UBE2D3 TM2D1 FAM219A SMARCAD1 RECQL NFRKB ZSCAN32 FSTL4 ISG20 SRSF10 RNPC3 PCMT1 SHPRH PUS7 USP19 SART3 PIF1 CEP57L1 ELF2 OSGEPL1 SECISBP2 PLSCR1 CCDC18 ANKRD13A EFNA1 FSCN2 TSGA10 ATF7IP PBRM1 COX18 SNX5 MTMR2 ZBTB21 PPP3CB UBAP2L UFSP2 PRR13 RASGRP1 PPP6R3 PALS1 RPGR MINK1 R3HDM1 SEC24B GPANK1 SDF4 DGKZ RPS24 ZDHHC13 NCOA7 DHX35 SETD4 MMP17 HECW2 DMTF1 MUTYH FAM111A CAPRIN2 METTL3 RHOT2 SLC29A4 TSACC ZNF433 SLC29A1 TRMU PHRF1 CEP295 MED24 OTUD4 MTA1 MPP3 MYL5 COPS3 KHDC4 ACAD11 WDR26 TM7SF3 ZNF473 VEGFB TDRD3 MLST8 NUDT4 ABCD4 GATD3 SYNE2 BEND7 KLHDC4 ZNF124 SCYL1 WNK1 ARMCX5 SRSF5 PATZ1 PSEN2 TRIP12 NUP214 VPS54 FBF1 RC3H1 FUBP1 LYPLAL1 GRIP1 MTHFD1L ANKS6 ILF3 DNAAF3 TRRAP MSS51 FOXP4

Column: 12864_2015_1541_MOESM3_ESM.xlsx-S2_-_J-Additional_Table_S2_-_J_Alternative_5_splice_site_Ct-ERβ
Genes (145): ADAM15 DBF4 CEP170 DVL1 PUS7 SDR39U1 UPRT BTAF1 PAN2 PPP1R9A IKZF2 EOGT SERF2 TMEM218 MADD INPP5B UNKL MAPRE3 PHRF1 EOLA1 ACAD9 ZC3H18 FIGNL1 CYRIB MED22 GIGYF2 RSRP1 NAA16 RAD52 RAB17 KANSL2 UBE2J2 TRRAP ECT2 ANAPC15 MIGA2 TMEM134 SUN2 WIPI2 ULK3 BRCA1 CDK16 TIRAP TMEM258 PRMT5 NFS1 RPS3 TLE1 FHIP1B PLEKHH2 GGA1 CNKSR1 TRA2A ZNF35 BTN2A2 GGCX TLE3 SLC12A7 AIRIM ITGB1 SLC52A2 TRIM24 COMMD4 MIB2 WDR4 NOAZFP ARPC1B TYW5 SF1 ZNF148 ACAA1 TAFAZZIN NSD3 MAN2A2 NUDT1 ZBED11 CRAMP1 UQCC1 CLK4 ATAD2B PIGA ZNF518A RBBP5 IFT81 LPIN3 FBXL19 FAM47E ELMOD3 KIF2A BRF1 COA1 NUDT12 PACRGL HEMK1 PGAP2 MRRF ABCG1 MBD5 ARMCX5 PDZD4 FBXL3 CFL2 CEP295 ZNF598 RMP64 CEP131 MRPL55 DPH2 RPL30 LETMD1 UGGT1 WDR90 THAP5 RNF123 CSAD SMG1 WBP1 AFG2B NEMP1 HLCS SEPTIN2 IRAK4 RPUSD1 PLK3 C18orf54 ITGB6 ZNF182 BACE2 ENSA ZSCAN9 YAP1 PYROXD2 DMKN EZH2 HUS1 KAT6A IL17RC RACK1 MTX1 CEP68 RNASEK IFI6 ILKAP PDCD6 SAMD11

Column: 12864_2015_1541_MOESM3_ESM.xlsx-S2_-_J-Unnamed_1
Genes (143): NSD3 BRF1 SERF2 PAN2 IL17RC ZSCAN9 TRRAP RPS3 FHIP1B NOAZFP PUS7 CEP170 TLE3 ACAA1 ENSA DVL1 ARPC1B ITGB6 KANSL2 ZBED11 NUDT1 HEMK1 UNKL TMEM258 KAT6A MADD WBP1 CSAD ULK3 PDCD6 PGAP2 RBBP5 ECT2 PHRF1 EOGT LETMD1 IFI6 DMKN CEP68 BACE2 TBC1D7 CEP295 IFT81 MTX1 MIGA2 RPUSD1 PACRGL CFL2 RMP64 SF1 FAM47E CNKSR1 FBXL3 GGA1 WDR4 SMG1 CYRIB MAPRE3 SLC52A2 ZNF35 MBD5 MED22 NAA16 NUDT12 LPIN3 NEMP1 PPP1R9A AFG2B RAD52 CDK16 FIGNL1 TMEM134 MRRF MIB2 EOLA1 BRCA1 ZNF598 HUS1 COMMD4 SAMD11 EZH2 WDR90 TIRAP RNF123 BTN2A2 WIPI2 PYROXD2 MRPL55 SUN2 DPH2 CRAMP1 PIGA SDR39U1 FBXL19 ANAPC15 RAB17 IKZF2 GIGYF2 PLEKHH2 COA1 KIF2A CLK4 ELMOD3 HLCS IRAK4 ITGB1 ARMCX5 PLK3 DBF4 RACK1 MAN2A2 TRIM24 RNASEK BTAF1 PDZD4 TYW5 ILKAP ABCG1 UBE2J2 RPL30 TMEM218 NFS1 TRA2A YAP1 THAP5 ZC3H18 C18orf54 GGCX AIRIM SLC12A7 UGGT1 TLE1 ACAD9 RSRP1 ZNF182 UQCC1 ZNF518A ADAM15 ATAD2B UPRT INPP5B PRMT5 ZNF148

Column: 12864_2015_1541_MOESM3_ESM.xlsx-S2_-_K-Additional_Table_S2_-_K_Skipping_Exon_MCF-7_wt
Genes (740): CHTF18 TAF1 THNSL2 FNBP1 GRB10 CCDC125 GCFC2 ZNF808 UAP1 ARHGEF3 SCML1 PTK2 MTG2 CPPED1 DET1 SFXN2 ITPR1 UBE2C P4HA2 KBTBD3 WDR53 NAA16 SLC35B1 CDK20 TRPC1 URB2 ADGRV1 WHRN CCDC77 MTCP1 SLC35A3 SLTM CCDC18 ANKRD28 DEPDC4 TNRC6C ANKRD13C C5orf34 ANKRD12 ESCO1 PI4KB MGAT1 TMEM167A ANK3 DNAJC24 WASF1 USP4 ATPAF1 RHBDD1 C6orf141 GORASP1 SLC16A10 WWP2 CDK16 TET2 SINHCAF SENP1 SLC2A8 RNF32 ZNF37A AKNAD1 NME6 SRSF6 UBA3 TMEM230 ZHX3 TRA2B PHF8 GALNT3 MARK3 MLH1 MATR3 APAF1 PRKAG1 ZDHHC17 SLC24A1 SDR39U1 GTPBP10 SIN3A CELF1 ZNF226 B3GALNT1 HDX HHAT ZBTB35 ZNF160 ENO3 TRIM5 RNF181 ARPC2 SIDT1 CHTF8 ERC1 WARS1 UGP2 IFTAP NR1H3 MTRF1L IL1RAP TRIQK CACNG6 CCSER2 ASCC2 TINF2 ACTR2 PGM3 ZNF620 ARL16 TMEM175 RELCH TMEM260 WDR31 TCF7L2 SLC66A2 CFAP69 NCOR2 NEK4 GALNT14 TAF1C AKAP10 TBC1D5 SLC30A6 ZNHIT1 MAPKAP1 ADAM22 PALLD ZNF707 DECR2 SLC7A6 RANBP17 SCUBE2 SUSD4 GTF2H1 VPS13B LYRM1 ENTR1 SERPINH1 LZTFL1 BICDL1 F3 KIAA0753 MIPOL1 NUCB2 SNUPN CEP57L1 STIL SCAPER MROH1 CEP162 ANKRD11 ADARB1 TNK2 SAC3D1 VEGFA ELOVL7 PCGF3 UPK3A CNEP1R1 CEP68 ZNF384 RPS6KA3 CEP164 ENOSF1 GGACT PPFIA1 MCM8 PPIL3 TTC23 PRELID2 RET SCLT1 RBBP8NL WDFY3 CFAP68 POC1B PRR3 SUSD3 VRK2 BICD1 RAPGEF2 OSBPL6 TRNT1 IFT88 TDRD1 DNMT3A CEP83 METTL26 ADNP MAPK10 PTGR2 SYK REXO5 TIA1 TRIM39 TRNAU1AP CDK5RAP2 RTN2 CKB SCLY RHBG KIF16B C21orf58 ZNF329 ATXN7L1 CENPI PLCB4 BMAL1 HMBOX1 PHETA1 WNK1 BRD8 PTBP2 ZMYM6 NAP1L1 TIMMDC1 PLA2G6 CFAP44 SYNE2 TMEM218 CNOT2 SLIRP CLCC1 PPFIBP1 KIAA1191 ADAM15 ARMCX5 PDPR AGBL5 STK40 NEMF CTBP2 PIK3CB TKFC TTLL3 CSF1R DNAJC27 CDC45 RMP64 POLR2J2 PHF5A GALE LIN54 CRELD1 RPAIN C6orf136 SPATS2L CD44 ZNF189 ITGB1BP1 GIGYF2 GAPVD1 BCL6 LSM14B NAPB TAMM41 KATNA1 ARMC10 NEBL ELP2 TRIM14 LIMK2 KIF21A ODF2L NUP62CL GALNT11 ZNF507 ZNF618 XKR9 MAPK1IP1L ZNF112 OXCT1 CCNL2 NKTR S100A13 PTPN18 DNAAF4 HYOU1 BRCA2 PEX2 MICAL2 EPB41 RPN2 NUMA1 PRMT7 RPS24 NUDT13 WDR19 INPP4B AP4M1 RBMS1 TERF2 SUPT20H ECHDC2 ZNF227 TFPI TSLIG1 ZNF680 SEC24B ELMO2 SPOP ATG7 RNF146 ZNG1A IFT20 UBXN11 QTRT2 SMG1 CASP3 LDAH RAB30 RGS10 COA1 GPRASP3 MACC1 BMP2K ASTN2 SRSF11 IL4R NRCAM AP3M2 EEF2KMT PLSCR3 CCDC150 SENP7 KMT2A PRUNE1 BPGM EXO5 KRIT1 RECQL5 VPS26C GALK2 MTERF4 PHF21A ANXA2 EML2 BPTF PPM1K ZNF567 USP21 AMIGO2 POC5 COASY TGFBR2 CSF1 BMF FAM169A OSBPL10 RAPGEF5 GABRP NSMF TBX3 FKTN CWF19L1 LETMD1 ERRFI1 ZNF23 PAM TOMM34 MAPT FAM3A NMRK1 MARK2 ITSN1 CYRIB DLG1 SMPD4 ZNF345 TOP6BL UBOX5 RLIG1 SYNE4 SPATA20 SERPINA5 PDIK1L CSAD MRPL55 METTL6 MOK ARHGAP44 PIGP CAP1 CAPRIN2 TATDN1 TSC22D2 EMSY FAM227B STRN3 FUBP1 IKZF2 RPS6KC1 BTBD1 DTNA GUSB EPN3 DHRS4L2 CCNT1 TMEM120A TTI2 SEPTIN10 ARHGAP17 APBB3 PXMP4 SYTL1 ZNF239 IDH3A PTPRK PLOD2 PLXNB1 INVS MTMR2 SNX13 TTLL1 USP10 PTPN13 PPCDC PPIP5K1 ZNF202 ZNF573 ITGB3BP TARS1 UBN2 UPK3B NIPA1 URI1 PPP1R7 HDAC7 WHR1 RFESD DHX34 SMC6 ZNF786 PARP11 CDH24 SMIM15 NUP62 TBL1XR1 MED12L CLK4 LIMCH1 C14orf93 BCAR1 RNF10 PPP1R12B NFKB1 INPP5K ERICH1 SGSM2 ARVCF ZNF711 CACNA1H FAM151B CPNE1 CDK12 OPA1 AHI1 MIOS ZC3H18 UCHL5 RAP1GAP2 WDR35 CACNB3 NEK3 AKR1E2 TMUB2 RNF144B ABI1 TBC1D31 NDUFAF5 SYT7 ATP5F1A IQCB1 TUBGCP4 IL17RB SLC25A19 ZNF195 CENPO RGS6 VPS13D TFDP2 TMEM116 ADCY3 ZNF721 PYCARD SLC2A13 LUC7L3 C1orf50 RALGPS1 ABL2 ZNF263 DYRK3 ROBO1 POLE2 PDCD6 R3HDM1 SACS CTDP1 FANCM UBE2D1 ENC1 FBXL13 PRPSAP2 GGCT INPP4A NAV2 GAS2L3 NR2C1 HDLBP INO80C DNM1L XPO4 EML6 FAM219B BAZ2B SLC37A1 MRNIP COX20 DPH7 SF1 ADAM10 DMKN CREB1 ARL1 SAXO4 CCDC183 DCTD PRR4 PACRGL RBM23 SPECC1 SLC25A45 RHOT1 NEDD1 HSF4 ARIH1 FAM193B ZNF517 OGFOD2 PDPK1 ETFA CBY1 N4BP2L2 MCMDC2 EIF4G1 IRF7 ZNF619 NEIL2 UBE2J2 SLC25A29 MELK MBD1 ADGRA3 ATP6V0A1 LRRCC1 NDRG4 STAG2 MAPK9 EXOG CNST ZNF10 DPCD MAP2 RPS6KA1 MALRD1 SUMF1 ENDOV SORL1 PRPF39 FMNL2 CCDC91 TARBP1 ZNF433 ORC3 INSR TTC6 KIF12 AGBL2 PBRM1 MIER1 PYM1 UPP1 RIC8B INCENP DMTF1 DHRS4 USP54 EAF2 TCERG1 RICTOR TMBIM6 BUD23 RBM41 GSE1 NCK1 XNDC1N ANKMY1 FER PARL BCL11B PPP4C NAB1 KCTD21 BORA DYRK2 FOXJ3 CEP63 TBCEL TAFAZZIN NDUFAF6 HMOX2 CHEK2 PARPBP FLRT3 INTS12 TMCO4 ZMYM4 PLSCR1 PLS1 AUH ZNF778 XRCC3 FGF13 IQCH ASXL1 FRA10AC1 XRN1 PKD1L2 GCNT1 SWAP70 KLHL18 TP53I11 NAP1L4 ANXA6 KCNK5 GRB7 BBOF1 PREPL BTC ULK4 ADAM32 FGFR1 MUC1 ZMYND8 RPS3 CA12 NME4 PID1 TAF1A DELE1 TTLL5 CDKL3 NSD3 ZNF821 DPH6 ZDHHC20 LYRM7 SFMBT1 KLF7 C1QTNF6 RWDD1 ZNF34 ZNF26 PALM PSPH SYTL2 RELL2 THAP6 RPGR BMAL2 NT5C2 MFF ZSCAN31 ZFX TMSB15B FIGNL1 MACROH2A1 XRRA1 CCNT2 SPATS2 PRP4K WDR89 LRRC28 PIGN ZNF706 ANKAR NCSTN TPM1 PHKA2 TTC21B EHMT1 CREM WDR90 TMEM214 BBS9 DNAH14 RACGAP1 PYCR1 METTL8 DPH5 VEZT ZNF142 USP13 KMT2C MEAK7 SCMH1 ATG4B ZNF584 KIFC3 CEP41 CALCOCO1 RIMS2 SRRT TMEM44 SLC25A23 CEP350 NAF1 LGR4 GEMIN7 MIA2 SLC22A5 PKIG PODXL CCNDBP1 AFMID DPAGT1 FAM114A2 HNRNPA1L2 SEPTIN2 EARS2 MOB1B UBE2D4 SMG7 DHX15 NIPSNAP3B GAB1 PGAP1 RAD51D MTSS2 ZNF138 SLC29A1

Column: 12864_2015_1541_MOESM3_ESM.xlsx-S2_-_K-Unnamed_1
Genes (740): HMBOX1 PARP11 SEC24B VPS13B INVS GGACT KATNA1 ZNF619 ZNF384 SLC22A5 SYNE2 STK40 ZNF263 SLC37A1 NAV2 USP21 NEDD1 PTBP2 TINF2 AUH TMEM116 ARIH1 CNOT2 NIPA1 ZNF707 NCK1 SPATS2L MBD1 PKD1L2 TIMMDC1 TMEM120A B3GALNT1 KIF21A IFTAP SLC25A23 RPS6KC1 ZFX ZNF226 SLC30A6 SFMBT1 FNBP1 ZNF517 GALE PXMP4 MRNIP LYRM1 TTC23 SUSD4 MAPK10 FANCM CSF1R EPN3 SRRT BTC ENOSF1 KRIT1 FLRT3 DHRS4 CCSER2 FAM3A XRRA1 LUC7L3 QTRT2 NAP1L1 CTDP1 ZMYM4 SCML1 TCERG1 PPIL3 ZNF227 KIF16B SERPINH1 BCL6 RPS6KA1 CHTF8 ADNP RNF181 C6orf136 TSLIG1 INPP4A NMRK1 NDUFAF6 ANKMY1 PBRM1 SNX13 PARL COX20 DMKN MTMR2 NAB1 RNF32 GPRASP3 EXO5 HSF4 PALM NCSTN HDLBP XRN1 CCNDBP1 RET METTL6 CHEK2 SERPINA5 SMPD4 CSF1 ELP2 PLOD2 ZNF808 ERRFI1 INTS12 PHF21A IKZF2 NUDT13 NSMF AKAP10 SYTL1 TAF1 PIGN STIL HNRNPA1L2 DHRS4L2 ELMO2 NBPF15 MGAT1 PLCB4 POLE2 ZNF821 TMEM175 DPH5 RMP64 WHR1 IL1RAP ADARB1 NR2C1 MUC1 ZNF778 DPH7 UPP1 ECHDC2 RHOT1 ZDHHC20 DNAJC24 NEK4 SYTL2 FMNL2 ZNF23 AKR1E2 FRA10AC1 ATP6V0A1 RGS6 RHBDD1 CACNB3 SLC35B1 PTPRK PHF8 WDR90 POLR2J2 ITGB1BP1 TTI2 VRK2 C1orf50 NFKB1 TRNT1 AHI1 TRPC1 GGCT TAF1C FGFR1 HDAC7 SLC2A13 ADAM22 HDX XKR9 CCDC77 PYCR1 NKTR AFMID RBM41 BPGM LETMD1 RALGPS1 N4BP2L2 ZMYM6 MAPK9 SPECC1 TERF2 CCDC183 PHKA2 ADCY3 NRCAM BCAR1 CHTF18 PRPF39 ZNF567 TAMM41 PKIG CAP1 UBE2J2 TTC6 ZDHHC17 MTSS2 MACC1 MTRF1L CEP41 FUBP1 BICD1 PSPH NIPSNAP3B VEZT MAPKAP1 NME4 GUSB SMG1 PALLD ZNF195 ZNF706 ROBO1 EML2 OSBPL10 TRIM39 WDR53 PLXNB1 ITPR1 DPAGT1 BRD8 KLHL18 LIN54 LRRCC1 PRR4 DMTF1 GTF2H1 RFESD USP54 PODXL ZNF239 NBPF20 BMF TMCO4 ERC1 BMAL1 DEPDC4 CKB TBX3 INPP4B C21orf58 NUP62CL TTLL3 ULK4 EML6 AP4M1 CEP164 STAG2 GALK2 SCAPER PDPK1 ZNF202 FGF13 RPN2 UPK3A MIOS CEP350 DHX15 TFDP2 FIGNL1 ZNF433 TOMM34 GCNT1 GRB7 MEAK7 RPS24 C6orf141 IQCH DPCD WNK1 TPM1 NAP1L4 RACGAP1 PRMT7 ADGRV1 CLK4 THNSL2 ARVCF SUSD3 SFXN2 NUCB2 DNAJC27 MCM8 ZBTB35 C5orf34 CEP63 UPK3B SLC66A2 ABI1 FAM193B ZNF329 SLC25A19 MAPT CWF19L1 SRSF6 OXCT1 PRR3 SLTM GAB1 KIF12 EPB41 WHRN ANKRD11 DECR2 CAPRIN2 ANXA2 INPP5K CEP68 ESCO1 BBS9 INSR DNMT3A GAPVD1 TMEM167A MOK F3 XRCC3 BPTF RANBP17 DPH6 LRRC28 RAPGEF2 TRNAU1AP SACS RBMS1 ANXA6 PDPR ZMYND8 TMEM218 CSAD MALRD1 MARK3 GALNT11 TATDN1 RAPGEF5 BMAL2 ACTR2 RIC8B PIGP MATR3 TFPI FAM151B RIMS2 SUPT20H WARS1 APAF1 PPFIBP1 CCNT1 MIA2 ZNF285 SCUBE2 EMSY ASTN2 MELK CREM NEMF WDR35 MOB1B GIGYF2 GALNT14 ZNF138 CENPI TMEM214 NUP62 CTBP2 TDRD1 NEBL TRIQK ITSN1 BCL11B UBE2D4 ATPAF1 DET1 SLC29A1 TNRC6C PTK2 VEGFA ORC3 RPGR OSBPL6 CLCC1 TNK2 ZNF160 FBXL13 ETFA ZNF10 RPS6KA3 ZNF721 DYRK3 PHF5A PLA2G6 XPO4 SEPTIN10 PIK3CB PRP4K ANK3 FOXJ3 DNAH14 CCDC125 RAB30 ZNF37A WDR19 ADAM32 MFF RPAIN VPS13D RBM23 MICAL2 PTPN18 TUBGCP4 ZNF189 MRPL55 SMG7 EXOG PTPN13 RTN2 SDR39U1 SPATS2 CREB1 RHBG RECQL5 SLC7A6 STRN3 WWP2 SGSM2 GALNT3 SLC25A45 CFAP44 UBXN11 TMBIM6 PPP1R7 MIER1 KMT2C ZNF620 FAM114A2 SLC25A29 TBC1D31 CYRIB PID1 SWAP70 CPPED1 TIA1 METTL26 SAC3D1 PPM1K LZTFL1 DTNA ZNF345 URB2 MTERF4 ZNF34 INCENP ZSCAN31 BRCA2 EIF4G1 PAM NAPB PREPL RELCH TET2 COA1 SUMF1 DNM1L SCMH1 BUD23 CRELD1 CASP3 NEIL2 PPFIA1 SPOP PRELID2 NSD3 NME6 ARHGAP44 ZNF26 FAM219B SPATA20 IQCB1 RELL2 SYNE4 TMEM260 CEP57L1 UBA3 NCOR2 ENTR1 MACROH2A1 BTBD1 TKFC KLF7 ARHGEF3 NR1H3 USP10 C1QTNF6 IL4R SCLY CCNL2 EARS2 DYRK2 PPP1R12B IFT88 RAD51D CCDC150 TMUB2 ABL2 PGAP1 MAP2 UBN2 OPA1 WDFY3 TBL1XR1 AGBL2 OGFOD2 PEX2 TRA2B UBE2D1 KBTBD3 SLC24A1 TRIM5 ZNF584 PDCD6 ZNF786 LIMK2 SRSF11 ITGB3BP CDH24 ENC1 MARK2 ZNHIT1 TARS1 ARMCX5 ZNF680 CDK20 GRB10 NUMA1 CFAP68 NAF1 MCMDC2 FAM169A SENP1 ARL1 RNF10 GAS2L3 COASY SYT7 WDR31 RPS3 ATG7 ENO3 DCTD DHX34 MLH1 PI4KB CA12 KIAA1191 ADAM10 ATP5F1A NBPF11 SLC35A3 VPS26C KCTD21 LIMCH1 CD44 BICDL1 CDK5RAP2 ATG4B IL17RB UBOX5 PACRGL MED12L SIDT1 ANKAR PLS1 BBOF1 WDR89 HHAT RNF146 PRKAG1 HMOX2 CBY1 GEMIN7 CCNT2 ZNF711 HYOU1 CFAP69 MAPK1IP1L KCNK5 PHETA1 ASCC2 TMEM230 ZNF507 TBC1D5 PPCDC SMC6 AKNAD1 NBPF10 PRUNE1 USP4 LDAH AGBL5 WASF1 SCLT1 CNST KIAA0753 PGM3 LGR4 NAA16 TUBGCP5 RICTOR BORA USP13 TBCEL CDKL3 C14orf93 CEP162 TOP6BL ENDOV NT5C2 SORL1 RWDD1 ZHX3 UGP2 PPIP5K1 PTGR2 BAZ2B PLSCR3 UCHL5 THAP6 ARPC2 CCDC18 ADGRA3 DLG1 NDRG4 RGS10 UAP1 SYK TMEM44 RLIG1 ELOVL7 PPP4C SENP7 FAM227B RBBP8NL ARMC10 NEK3 RAP1GAP2 CALCOCO1 EEF2KMT AMIGO2 KIFC3 ZC3H18 APBB3 GORASP1 DELE1 R3HDM1 IRF7 IFT20 RNF144B ARL16 SAXO4 GABRP KMT2A PCGF3 INO80C LYRM7 GTPBP10 TCF7L2 PYCARD ATXN7L1 FKTN PLSCR1 ANKRD12 CACNG6 TGFBR2 MTG2 MTCP1 MIPOL1 SLC2A8 FER PDIK1L EHMT1 ANKRD13C ODF2L TARBP1 NDUFAF5 ZNF142 LSM14B PYM1 P4HA2 SIN3A TTC21B ZNF618 CDK16 ARHGAP17 POC5 EAF2 SINHCAF CCDC91 TRIM14 IDH3A PARPBP S100A13 TTLL5 PRPSAP2 URI1 TP53I11 CPNE1 TAF1A ANKRD28 CACNA1H GCFC2 TSC22D2 POC1B ADAM15 CDK12 METTL8 CDC45 CENPO TTLL1 SF1 BMP2K SLIRP CELF1 ERICH1 ZNG1A GSE1 CEP83 SLC16A10 AP3M2 MROH1 TMSB15B SMIM15 CNEP1R1 ASXL1 ZNF573 UBE2C SNUPN

Column: 12864_2015_1541_MOESM3_ESM.xlsx-S2_-_L-Additional_Table_S2_-_L_Mutually_Exclusive_Exons_MCF-_7_wt
Genes (276): ANXA2 NAGPA MDM2 CCDC81 SLC7A6 LRP8 USP20 GCOM1 CCSER1 DZANK1 KIF16B SEC16A DDX43 TTC39A HSF4 FAXDC2 NDE1 CS PET100 EDNRA CCM2 SERINC5 IKBKB SLC25A17 HIRA MICAL3 CCDC171 THBS3 SAR1B PHF1 TXNDC11 MELK SLC10A7 FYN P3H4 CPNE2 EIF1AD IL15RA RANBP10 SPATA17 EEF2K NDRG1 BEND7 KNTC1 MTMR2 ENO3 ANKAR LRRC20 MFSD8 NUMB PCNX2 INTU RPL35A MATK TRIM5 PRMT7 EXOC2 ZMYND8 IFTAP SLC16A4 TXNRD2 PIGK SLC66A2 HECTD4 ZNG1E PRKX FAM193A MAPT SMPD4 ZNF138 APPL2 CEP76 PPIP5K1 CSAD DCLRE1C CCDC122 ACOXL PRR5-ARHGAP8 PCP4 TATDN3 ATP6V0D1 EXOG ACSL1 RFX3 RMND5B DAGLB CROCC KIFC3 ATF7IP2 SLC35D4 CPLANE1 SLC25A45 THRB PKD1L2 OGDH LYPLA2 INVS EPHA10 PGD DGKH PCMT1 TMPRSS4 TSGA10 RAD51D PTAR1 R3HDM2 B3GLCT PPOX TFDP1 ATXN2L ADAM32 SLC4A5 PARPBP ZRANB3 SUN1 POLL TMEM44 TCTN1 CYRIB FAM169A TBC1D19 DISC1 KITLG PFKFB4 CRTC1 VEPH1 WDR19 GYG2 TBC1D8B GSN ABCC1 ABAT ABRAXAS1 FKBP15 FLCN CLN3 RALGPS1 CC2D1A TMTC4 ST8SIA6 HERC4 USP43 C11orf65 FAM228B UPF3A SCAF8 ARMC2 GIT2 RPAIN GRIP1 FBXO3 SIRT5 TMBIM6 PTPDC1 GPHRA UBE2J2 TAB3 GET1 VEZT ATXN3 BMAL2 NUMA1 ZGRF1 CCP110 ABCB9 HNRNPC TUBB6 MSH5 ABL2 EIF4E3 SAMD11 CERKL CHN1 UBAC2 EXO1 MICA GTPBP10 XRN1 KIF9 NEK1 ZFYVE9 SMIM7 MSTO1 PRRC2C FLVCR2 FCHSD2 POLE2 SEMA4F ACP2 UBE2Q2 DCAF6 GIGYF2 FGFR1 MROH2A KATNIP DIO1 TANC1 SSBP3 CTNS ADAM15 ABCD4 CCDC18 BBOF1 SPG11 DHRS4 UBA2 SKP1 SLC25A14 IKZF2 ZBTB17 NEK3 RABGAP1L MYSM1 SSBP2 TMEM175 POC1B USP48 BRWD3 SLC12A8 SAXO6 FAM151B ADAP2 SPATS2L VPS36 HTT ENOX2 SLC23A2 ACRV1 EPB41L1 DNAH14 RGL1 HJURP RBM23 SIRT6 HHAT GLCCI1 FANCA GALK2 COPZ1 MEGF6 SIDT1 RAP1B NAB1 ATP6V0A1 HAUS2 ARHGAP26 MCOLN3 GTSE1 CDKL3 ADARB1 GPR137B INTS4 SYNE4 TESK2 AFG1L HMGN1 ACAD10 PRIMPOL FBXL19 RIMS2 RPS6KC1 TIPIN SFI1 FANCD2 SPOP ZNF778 POLQ MTERF4 MLH3 ZFPM1 AFTPH VPS13C CEP162 TASP1 WDSUB1 TUT4

Column: 12864_2015_1541_MOESM3_ESM.xlsx-S2_-_L-Unnamed_1
Genes (283): UBE2J2 CCDC18 RDM1 ACSL1 PET100 HJURP TUBB6 IKBKB CPNE2 R3HDM2 ZNG1E RALGPS1 FANCA POLE2 TXNDC11 ZMYND8 SIRT6 MICA NAB1 SEMA4F FKBP15 RNF115 ST8SIA6 KIF9 FAXDC2 SSBP2 ZBTB17 TMPRSS4 TFDP1 SLC4A5 NEK3 APPL2 KIFC3 TANC1 CC2D1A DDX43 CCDC81 UPF3A SAR1B ACRV1 GSN CEP76 TUT4 DGKH SIRT5 TMEM44 SAXO6 SLC16A4 EPB41L1 EIF1AD IKZF2 CRTC1 GPR137B HECTD4 GTSE1 ZNF778 EXO1 PTAR1 ADAM15 P3H4 SFI1 ADAP2 BMAL2 INTU FBXL19 SLC35D4 FAM193A PIGK IL15RA FAM151B UBA2 DCLRE1C WDR19 SERINC5 DZANK1 NUMA1 ZFYVE9 RIMS2 ANXA2 TBC1D19 CDKL3 TPTE CCDC122 EIF4E3 HIRA ABCD4 ABRAXAS1 ATF7IP2 DHRS4 ZGRF1 PRKX CYRIB THBS3 CPLANE1 MEF2B HTT PTPDC1 ATXN3 SCAF8 TMEM175 POLL RPAIN RMND5B KITLG USP48 TTC39A GRIP1 NDE1 MYSM1 ZFPM1 GALK2 OGDH SPATS2L USP20 SLC23A2 DAGLB PFKFB4 INTS4 PKD1L2 TSGA10 CROCC LRP8 INVS CCDC7 ABCB9 SLC10A7 ACAD10 PRIMPOL TRIM5 AFG1L KATNIP MFSD8 BBOF1 ABAT SPATA17 WDSUB1 MSTO1 EDNRA MTERF4 TCTN1 KIF16B EEF2K POC1B PARPBP VPS13C C11orf65 FCHSD2 NUMB RBM23 SIDT1 HHAT SPOP SSBP3 MAPT SLC66A2 FAM169A MELK ENOX2 TXNRD2 DIO1 SLC25A17 SLC12A8 MLH3 ZNF138 ADAM32 CCDC171 PRR5-ARHGAP8 TMTC4 DNAH14 COPZ1 SLC7A6 CS GIGYF2 HMGN1 SAMD11 EXOC2 B3GLCT MSH5 GCOM1 SEC16A BEND7 RAD51D POLQ ANKAR DCAF6 MATK IFTAP RPS6KC1 NEK1 TIPIN AFTPH PCNX2 CTNS SKP1 GYG2 USP43 VPS36 HAUS2 NDRG1 CCSER1 MDM2 HSF4 ACOXL FGFR1 RFX3 GIT2 LRRC20 RANBP10 CLN3 MEGF6 MTMR2 KNTC1 TBC1D8B CCP110 ACACA GET1 PPIP5K1 GLCCI1 HERC4 CHN1 SMIM7 POLR2J3 EXOG LYPLA2 TMBIM6 CCM2 RAP1B ABL2 ADARB1 UBE2Q2 MICAL3 TAB3 ZRANB3 ARMC2 ATP6V0A1 PRRC2C SLC25A14 CSAD SMPD4 SLC25A45 CERKL ATXN2L TASP1 RPL35A TADA2A SUN1 RABGAP1L HNRNPC PGD ACP2 ENO3 XRN1 DISC1 PPOX FYN GPHRA TATDN3 ARHGAP26 VEZT PCMT1 THRB CEP162 PRMT7 SPG11 PHF1 BRWD3 ABCC1 PCP4 SYNE4 EPHA10 RGL1 MROH2A VEPH1 NAGPA TESK2 NBPF14 ATP6V0D1 FANCD2 MCOLN3 GTPBP10 UBAC2 FLCN FBXO3

Column: 12864_2015_1541_MOESM3_ESM.xlsx-S2_-_M-Additional_Table_S2_-_M_Retained_Intron_MCF-_7_wt
Genes (168): THBS3 CSTPP1 CARD8 TROAP HMBS MICAL1 DPP7 ATXN7L2 HDLBP DDIT3 EPS8L1 CELSR2 GTPBP2 AP1G2 TAFAZZIN SLC2A6 PITPNM1 ANAPC5 GORASP1 PDPR PKD1 WDR19 RACK1 DRC3 WRAP73 CIMAP3 PSME1 TTLL3 TMEM234 PNPT1 SDC3 NPR2 ZNF10 TMEM91 FAHD2B C1orf159 RBMX PHPT1 RHOT2 TJAP1 WDTC1 PFDN5 NOL3 PLEKHH2 TOX4 PPM1F TNFRSF10B HFE IMP4 DHX15 POLM IDH3A ANKRD18A ERCC3 CCDC74A NDUFAF7 SH3BP2 ZFC3H1 GSAP ZNF311 PLEKHG5 EFHC1 ICOSLG CYP4V2 MAPKBP1 ALG10 CUL1 MOGS HCN3 PHF1 TUBGCP4 CFAP410 FANK1 FTH1 C21orf58 ILKAP SHMT2 METTL25B OVGP1 TXNRD2 ARHGAP4 NAGA AKR1C2 ATXN2L WDR90 BCKDHB TAB3 CLK4 PCNT ZNF691 MRPS22 PHF8 NME3 CCS MSTO1 MAN2A2 CENPV PDHB ACAD11 ATP13A1 ZNF789 PGAP1 RPL3 RNF215 IFT88 SMARCD3 TGFB1I1 SLC29A1 RNF44 RHBDF2 CBLB MARS1 HSH2D KMT2D TRAPPC2 RPL18 CCDC24 DRC12 RUSC1 ING4 PILRB CDK18 PTGR2 DNAJC4 ZNF276 EWSR1 CCDC180 NT5C3B CPNE1 OLFML3 POGZ FCSK ISCU TAF1C TXNDC15 CPLANE1 KLF8 ANK3 ZNF446 ENO2 CCDC14 ADARB1 APBB3 ZNF517 HDAC6 HPS4 RAB3IP MMAB NAA40 CDK10 IL17RC EEF1D TPCN1 MLXIP CNOT3 PHRF1 GMPPA ANO9 ZNF181 PDZD11 SYNM CCDC183 ROBO3 WRAP53 ABTB1 MMP11 RNF123 LMLN

Column: 12864_2015_1541_MOESM3_ESM.xlsx-S2_-_M-Unnamed_1
Genes (166): ANKRD18A RNF123 RPL18 MOGS ZNF311 PHPT1 CCDC74A PKD1 CPLANE1 OLFML3 POGZ AP1G2 ALG10 SHMT2 SMARCD3 EFHC1 POLM ZNF10 WRAP73 TGFB1I1 ZNF276 TAF1C TMEM234 PFDN5 AKR1C2 IDH3A BCKDHB RNF44 PILRB IMP4 ANAPC5 CPNE1 TOX4 PHF1 SDC3 APBB3 EWSR1 RACK1 CBLB EEF1D NME3 ACAD11 CDK18 ADARB1 MMAB PITPNM1 GSAP CCDC24 CENPV HSH2D RAB3IP MLXIP ANO9 TJAP1 DPP7 WDTC1 PLEKHG5 ZNF181 TROAP KLF8 CNOT3 WRAP53 ANK3 CCDC183 GMPPA DHX15 ZNF446 ATXN7L2 C21orf58 WDR90 PHF8 NT5C3B CFAP410 CELSR2 IFT88 PPM1F TXNDC15 ING4 NAGA DDIT3 SYNM ENO2 FTH1 NOL3 CUL1 HPS4 METTL25B EPS8L1 HMBS ERCC3 FANK1 PCNT C1orf159 NPR2 SLC29A1 ZFC3H1 ATXN2L ARHGAP4 TMEM91 ATP13A1 HCN3 PGAP1 FAHD2B CCDC180 ISCU HFE TRAPPC2 OVGP1 MAPKBP1 FCSK NDUFAF7 PDHB CARD8 ROBO3 RBMX ICOSLG PTGR2 CYP4V2 RNF215 CCDC14 SH3BP2 RUSC1 CCS PDZD11 HDAC6 ABTB1 MSTO1 RPL3 CIMAP3 GORASP1 HDLBP DRC12 RHBDF2 CLK4 CSTPP1 ZNF517 RHOT2 THBS3 ZNF691 POLR2J3 TNFRSF10B PSME1 MAN2A2 DNAJC4 DRC3 MICAL1 PHRF1 TAB3 WDR19 GTPBP2 PNPT1 PLEKHH2 TPCN1 TUBGCP4 CDK10 IL17RC PDPR TTLL3 LMLN NAA40 SLC2A6 ILKAP TXNRD2 MMP11 MRPS22 ZNF789
